Source: Rummagene, which extracts columns of genes from supplementary tables. Genes are given as human symbols even where the study used another organism, and not in the table's order.

Genes (6): COL14A1 HGF ITGA1 ITGA6 GAPDH VTN
Column: SCI2017-5259849.nxml--Gene_name
Caption: (b) Genes downregulated ≥ 2.0 in ischemic WJ-MSCs as compared to control WJ-MSCsCCL2CCL7CSF2CTSVCXCL1CXCL2HGFIL2ITGA6ITGB6MMP1PLGTNFWNT5A

Genes (14): HGF PLG ITGA6 CCL2 CCL7 MMP1 WNT5A CXCL2 CXCL1 CTSV TNF CSF2 ITGB6 IL2
Column: SCI2017-5259849.nxml--Gene_symbol
Caption: (b) Genes downregulated ≥ 2.0 in ischemic WJ-MSCs as compared to control WJ-MSCsCCL2CCL7CSF2CTSVCXCL1CXCL2HGFIL2ITGA6ITGB6MMP1PLGTNFWNT5A

Paper: PMC5318642
